Source: Rummagene, which extracts columns of genes from supplementary tables. Genes are given as human symbols even where the study used another organism, and not in the table's order.

Genes (21): MAPK3 MAPK8IP1 MAPKAPK2 MAPK4 MAPKAPK5 MAPK10 MAPKBP1 MAPK7 MAPK14 MAPKAPK3 MAPK11 MAPK12 MAPK1IP1L MAPK1 MAPK13 MAPK9 MAPK15 MAPKAP1 MAPK6 MAPK8IP3 MAPK8
Column: AJA-25-198.nxml--Unnamed_0; AJA-25-198.nxml--Unnamed_1
Caption: **Supplementary Table 5**  Mitogen-activated protein kinase-8-interacting protein 2 correlation with mitogen-activated protein kinase pathway component genes in prostate cancersENSG00000121653ENSG00000185386ENSG00000188130ENSG00000102882ENSG00000050748ENSG00000181085ENSG00000234608ENSG00000141639ENSG00000138834ENSG00000089022ENSG00000119487ENSG00000162889ENSG00000262500ENSG00000166484ENSG00000263503ENSG00000259438ENSG00000112062ENSG00000224498ENSG00000114738ENSG00000168175ENSG00000206144ENSG00000100030ENSG00000137802ENSG00000223488ENSG00000069956ENSG00000156711ENSG00000226389ENSG00000254185ENSG00000107643ENSG00000250062ENSG00000237263ENSG00000109339ENSG00000215179

Paper: PMC10069696
